Source: Rummagene, which extracts columns of genes from supplementary tables. Genes are given as human symbols even where the study used another organism, and not in the table's order.

Genes (205): WNT10A, MCC, NFATC4, PARD6B, WNT4, HDAC1, IQCE, PLCB2, BAMBI, CDH1, TGFB2, TGFBR1, DTX2, DHH, GDF6, CUL3, AMOT, ATXN1, MFNG, WNT3, CSNK1A1, TLE2, PRICKLE4, NFATC1, WNT8B, JAG2, APH1B, CTNND2, FRMD6, WWTR1, DLG2, YWHAG, SMAD1, GLI3, CCND2, PPP2R2B, WIF1, FZD9, SCRIB, NFATC3, TEAD2, WNT10B, LATS2, BIRC5, TLE6, ID1, NFATC2, RASSF1, SENP2, RSPO3, MAML3, DKK2, WNT5B, RUVBL1, CDON, CTBP1, CCDC88C, HEY1, HHIP, RSPO1, PPP3CC, TP73, PPP2R1B, CTBP2, DTX1, CRB2, CAMK2G, WNT7B, LEF1, PARD3, GPR161, PORCN, BBC3, NCOR2, PLCB1, TGFBR2, WNT2, PRKCI, TEAD3, GDF5, BTRC, NUMBL, FGF1, LGR4, WNT6, APC2, HHAT, DLG3, BMP8B, SUFU, AXIN1, SFRP5, WNT2B, CAMK2B, RNF43, TP53, KIF3A, ARRB1, PTCH1, CCND3, GPC4, HEY2, AJUBA, DAAM2, PPP2R2C, EVC2, SOX17, CSNK2A1, CSNK1G3, BOC, NUMB, FRZB, FZD4, MAP3K7, APCDD1L, HEYL, WWC1, MGRN1, PPARD, BIRC3, HES1, CTNNA1, ITGB2, WNT3A, NKD2, WNT5A, NOTCH4, RSPO4, SFRP4, BMPR1B, FOSL1, YWHAE, BMP8A, CTNNB1, SPOP, TCF7L2, TCF7, BMP2, MAPK10, RBPJ, PRKCB, SMO, LLGL2, DLG4, NF2, PRKACB, CHD8, DTX3, FZD5, BMP6, YAP1, YWHAZ, DTX4, LGR6, BMP4, FZD3, FZD6, FZD7, SFRP1, SIAH1, TLE4, DLL4, TGFB3, TLE3, CAMK2D, SCUBE2, WNT1, RASSF6, EFCAB7, WNT9B, MMP7, MAML2, ROR2, PARD6G, LRP2, FRMD1, APH1A, PTCH2, DLL3, PPP3CB, PLCB4, ARRB2, APCDD1, LZTS2, GAS1, KAT2B, FZD1, NOTCH1, CSNK1G1, WNT11, SPOPL, AMH, DLG1, DLG5, SERPINF1, TLE1, KAT2A, VANGL2, RAC1, ROR1, MAPK8, BMP7, DKK1, PRKCZ, STK3
Column: 13059_2026_4170_MOESM3_ESM.xlsx-Table_S2-Unnamed_1

Genes (89): IDH3B, ADH6, ACACA, ATP6V1G2, ADH1B, ENO1, ALDH3A1, BPGM, TPI1, CS, NDUFV3, COX4I2, ALDOC, ATP6V1H, ACACB, UQCRH, IDH2, ADPGK, ATP6V0E2, ENO4, NDUFA5, ACSS2, ALDH3A2, NDUFS1, ADH1A, ACAT1, NDUFS2, NDUFS7, ALDH2, ACO2, ALDH3B2, OGDHL, ATP6V1B1, IDH1, TCIRG1, FBP1, PGAM2, GCK, COXFA4L2, HAGH, PKM, ME3, FBP2, GPI, HK3, ME2, SUCLA2, ME1, IDH3G, HK2, ACSS1, ALDOA, NDUFB6, ATP6AP1, COX5A, ATP6V0A1, MDH1, ATP6V0A4, PDHA1, PCK2, SDHA, PCK1, COX6C, NDUFA10, PFKP, PC, LDHB, OGDH, COX7A1, NDUFB5, SDHB, PGM1, NDUFA6, SDHC, ACO1, ACLY, LDHA, ENO2, PFKM, COX6B2, GAPDHS, ALDOB, ALDH3B1, ATP6V1C1, NDUFS8, UQCR10, LDHD, PGM2, ATP12A
Column: 13059_2026_4170_MOESM3_ESM.xlsx-Table_S5-Unnamed_1

Genes (20): NOTCH3, PARD6A, GLI1, SFRP1, SMO, ITCH, RAC1, LLGL2, CCN2, KIF7, SPOPL, FRAT2, HES1, MAML3, EVC, NRARP, YAP1, FRAT1, WWTR1, MAPK9
Column: 13059_2026_4170_MOESM3_ESM.xlsx-Table_S6-Unnamed_1

Paper: PMC13551979
